Paper: PMC8661034 (part 3 of 4)
Source: Rummagene, which extracts columns of genes from supplementary tables. Genes are given as human symbols even where the study used another organism, and not in the table's order.

Column: Table3.XLSX-Sheet1-Unnamed_16
Caption: Click here for additional data file
Genes (1575): AAAS, AAGAB, AAMP, AAR2, AASDH, AATF, ABCB7, ABCC10, ABCC4, ABCE1, ABCF1, ABCF2, ABCF3, ABHD10, ABHD11, ABT1, ACADSB, ACOX1, ACP1, ACP6, ACTR5, ACTR6, ADAT1, ADAT3, ADCK1, ADCK5, ADGRV1, ADPGK, ADSL, AEBP2, AFDN, AGBL5, AGL, AGPAT5, AHCTF1, AHI1, AIMP2, AIP, AKAP1, AKAP10, AKTIP, ALAD, ALDH18A1, ALDH9A1, ALG10B, ALG11, ALG3, ALG5, ALG8, AMDHD1, AMFR, ANAPC1, ANAPC10, ANAPC4, ANAPC7, ANGEL2, ANKLE1, ANKLE2, ANKMY1, ANKMY2, ANKRD13C, ANKRD54, ANKRD6, ANKRD60, ANKS6, ANLN, ANO10, AP1M1, APEX1, APPBP2, APRT, ARB2A, ARCN1, AREL1, ARFGAP1, ARHGAP11A, ARHGAP19, ARHGEF12, ARHGEF39, ARL3, ARL6, ARMC2, ARMC3, ARMC6, ARV1, AS3MT, ASCC2, ASH2L, ASL, ASPM, ASPSCR1, ASTE1, ATAT1, ATG12, ATG14, ATM, ATP13A1, ATP23, ATPAF2, ATR, ATXN3, AURKA, B3GALT1, B3GLCT, B4GALT7, B4GAT1, BAG1, BAG2, BAG6, BARD1, BAZ1A, BAZ1B, BAZ2B, BBS2, BBS5, BBS7, BCAS2, BCL3, BCS1L, BFAR, BIN3, BIVM, BLM, BLZF1, BMS1, BOP1, BPNT1, BPNT2, BPTF, BRAP, BRF1, BRIX1, BTBD9, BTRC, BUB1B, BUB3, BUD13, BUD31, BYSL, C1D, C2CD3, C2CD5, CACTIN, CALML4, CAMK4, CANT1, CAPRIN1, CARM1, CASD1, CASP2, CASZ1, CATIP, CATSPER3, CBS, CBX1, CCDC112, CCDC125, CCDC13, CCDC138, CCDC148, CCDC150, CCDC157, CCDC158, CCDC170, CCDC171, CCDC174, CCDC175, CCDC18, CCDC180, CCDC191, CCDC33, CCDC39, CCDC40, CCDC47, CCDC57, CCDC77, CCDC78, CCDC81, CCDC83, CCDC88C, CCDC91, CCDC97, CCHCR1, CCNB2, CCNB3, CCNF, CCNG2, CCT2, CCT6B, CD2BP2, CDA, CDC20, CDC6, CDC7, CDK1, CDK10, CDK20, CDK5RAP2, CDK6, CDK9, CDT1, CENPI, CENPN, CENPO, CEP120, CEP128, CEP131, CEP152, CEP162, CEP192, CEP43, CEP76, CEP78, CEP83, CEP89, CEP95, CEP97, CETN3, CFAP119, CFAP157, CFAP161, CFAP184, CFAP206, CFAP221, CFAP251, CFAP263, CFAP43, CFAP44, CFAP45, CFAP52, CFAP53, CFAP70, CFAP99, CHAF1B, CHD8, CHEK1, CHEK2, CHMP7, CHORDC1, CHST14, CHTF18, CILK1, CIRSR, CIT, CLASRP, CLCN7, CLHC1, CLNS1A, CLP1, CLPTM1, CLPTM1L, CMSS1, CMTR2, CNOT1, CNOT10, CNOT2, CNOT4, CNTLN, COA7, COASY, COG1, COG2, COG4, COG8, COPB1, COPS6, COQ5, COX10, COX18, CPS1, CPSF2, CPSF3, CREBBP, CRNKL1, CROT, CRYL1, CSDE1, CSNK1A1, CSNK1G3, CTR9, CTU2, CUEDC2, CWC15, CWF19L1, CWF19L2, CYFIP2, DAG1, DAW1, DAXX, DBR1, DCAF17, DCAF7, DCAKD, DCLRE1C, DCP1A, DCP2, DCPS, DCTD, DCTN2, DCUN1D2, DDB1, DDB2, DDI1, DDX10, DDX20, DDX24, DDX28, DDX31, DDX43, DDX46, DDX47, DDX5, DDX52, DDX54, DDX55, DDX56, DEPDC1B, DEPDC5, DERA, DESI1, DGCR8, DHDDS, DHODH, DHPS, DHX30, DHX33, DHX37, DIMT1, DIS3, DISP3, DIXDC1, DLST, DMAP1, DNA2, DNAAF10, DNAAF19, DNAAF5, DNAI4, DNAI7, DNAJA2, DNAJA3, DNAJB12, DNAJC1, DNAJC10, DNAJC2, DNAJC25, DNAJC27, DNAJC3, DNAJC7, DNAJC8, DNAJC9, DNMT1, DNPH1, DNTTIP1, DNTTIP2, DOCK7, DOLPP1, DONSON, DOT1L, DPH2, DPH5, DPP3, DRC12, DRC2, DRC7, DRG2, DROSHA, DSTYK, DTL, DTYMK, DUS2, DUS3L, DUT, DYRK1B, DZANK1, DZIP1L, EAPP, EBNA1BP2, ECH1, ECT2, ECT2L, EDC3, EDC4, EDEM1, EEA1, EEF1E1, EEIG1, EEPD1, EFCAB5, EFCAB6, EFCAB7, EFHC1, EFHC2, EFL1, EFTUD2, EGLN1, EI24, EIF2A, EIF2AK1, EIF2B3, EIF2B4, EIF2S2, EIF3B, EIF3G, EIF3H, EIF3I, EIF3K, EIF3L, EIF3M, EIF4E2, EIF4G2, ELAC1, ELAC2, ELP3, ELP4, EMC10, EMC2, EMC4, ENGASE, ENKD1, ENO4, ENTPD5, EPB41L4A, EPB41L5, EPN2, EPRS1, ERAL1, ERCC6L, ERCC6L2, ERCC8, ERICH3, ERLEC1, ERP44, ESCO2, ESF1, EXD1, EXO1, EXO5, EXOC5, EXOSC1, EXOSC10, EXOSC2, EXOSC3, EXT2, EXTL3, EZH2, F8A1, FAABTP, FAF1, FAM114A2, FAM161A, FAM184A, FAM185A, FAM20B, FAM227B, FAM228B, FAM91A1, FANCA, FANCI, FANCM, FASTKD1, FASTKD4, FAT3, FBXL6, FBXL7, FBXO16, FBXO28, FBXO38, FBXO41, FBXO9, FBXW10, FBXW2, FDX1, FEM1C, FGFR1OP2, FHAD1, FHIP1A, FIBP, FICD, FKBP6, FLAD1, FLII, FMN2, FNTB, FOCAD, FOXN4, FOXRED2, FPGT, FRAS1, FRMD6, FRMPD4, FZR1, GAK, GALE, GALNT10, GALT, GAPVD1, GBA2, GBF1, GCN1, GDPGP1, GEMIN2, GEMIN5, GEN1, GET1, GET3, GET4, GFER, GFM1, GFM2, GFUS, GID4, GID8, GINS1, GINS2, GINS4, GLE1, GLMN, GLOD4, GLRX3, GLUL, GLYCTK, GLYR1, GM2A, GMDS, GMPS, GNL1, GNL2, GNPAT, GNPTAB, GNPTG, GOLGA1, GOLGA2, GOLGA3, GOLPH3, GORASP2, GPAA1, GPANK1, GPATCH1, GPATCH3, GPATCH4, GPCPD1, GPHN, GPN2, GPR137B, GPR155, GPR180, GPS1, GPS2, GPSM2, GPX7, GRID2IP, GRIPAP1, GRWD1, GSAP, GTF2B, GTF2E2, GTF2F1, GTF2H4, GTF3C1, GTPBP4, GYS1, HACL2, HADHB, HAGH, HAUS1, HAUS3, HAUS6, HAUS7, HBP1, HBS1L, HDAC6, HDAC8, HEATR1, HEATR3, HEATR4, HEATR6, HEATR9, HELLS, HELQ, HENMT1, HERC1, HERC2, HFM1, HGS, HID1, HIRA, HLCS, HLTF, HMBS, HMG20A, HPDL, HPS3, HPS5, HS2ST1, HSCB, HSD17B12, HSPBAP1, HSPD1, HSPG2, HTT, HUWE1, HYKK, IARS1, ICMT, IDUA, IFT27, IFT52, IFT57, IFT74, IFT80, IFT88, IK, ILF2, IMMP1L, IMP4, ING1, ING3, INPP1, INPP5A, INPP5E, INPP5F, INSC, INTS1, INTS10, INTS11, INTS13, INTS4, INTS7, INTS8, INTU, IPO5, IPO7, IPPK, IQCB1, IQUB, IRAK1BP1, ISCU, ITFG2, IVNS1ABP, JMJD6, JOSD1, KANSL2, KARS1, KAT2B, KAT7, KAT8, KATNAL2, KAZN, KDM1B, KDM2A, KIF11, KIF12, KIF14, KIF15, KIF20A, KIF22, KIF23, KIF3C, KIF6, KIFAP3, KIFC2, KIN, KLF13, KLHL4, KMT5A, KNTC1, KRR1, KYNU, LAMA5, LARGE1, LARP6, LARS1, LARS2, LDAH, LEKR1, LENG8, LIG4, LIN37, LIN54, LIN9, LIPT1, LKAAEAR1, LMBRD2, LNPK, LPCAT3, LRP6, LRPPRC, LRRC27, LRRC45, LRRC46, LRRC56, LRRC57, LRRC9, LRRCC1, LRRIQ3, LTN1, LTV1, LYST, MAD1L1, MADD, MAEA, MAF1, MAK16, MAN1B1, MAP3K4, MAP3K5, MAPDA, MAPK15, MAPK7, MAPKAP1, MARCHF5, MARF1, MARS2, MBD2, MBIP, MBTPS1, MBTPS2, MCAT, MCC, MCM3AP, MCM5, MCM7, MCMBP, MCRS1, MDH1B, MDN1, MECR, MED14, MED17, MED18, MED21, MED7, MED8, MEPCE, METAP1, METAP1D, METTL14, METTL15, METTL3, METTL5, METTL6, METTL9, MFSD1, MGAT1, MGAT2, MGLL, MIB2, MIER1, MIIP, MKS1, MLH1, MLXIPL, MMAA, MMADHC, MMS19, MND1, MNS1, MOCS1, MOCS2, MORN1, MOS, MPHOSPH10, MPND, MPPE1, MRGBP, MRPL13, MRPL14, MRPL15, MRPL17, MRPL19, MRPL2, MRPL24, MRPL38, MRPL4, MRPL45, MRPL47, MRPL49, MRPL54, MRPS10, MRPS16, MRPS22, MRPS27, MRPS28, MRPS9, MRTO4, MSTO1, MTIF2, MTO1, MTOR, MTPAP, MTRR, MTTP, MUS81, MYBBP1A, MYG1, MYO18A, MYO19, MYO3B, MYO7A, NAA25, NAB1, NADK, NAE1, NAGS, NAMPT, NAPG, NAPRT, NARS2, NAT10, NBAS, NBEAL1, NCAPD2, NCAPD3, NCAPG, NCAPH, NCBP1, NCBP2, NCKAP1, NCKIPSD, NCOA5, NCSTN, NDC80, NDOR1, NDUFAF1, NDUFAF6, NEDD1, NEK1, NEK11, NEK2, NEK7, NEK9, NELFB, NELFCD, NEURL2, NF1, NFATC2IP, NFKBIL1, NFRKB, NFYB, NGLY1, NHP2, NICN1, NINL, NISCH, NLE1, NLK, NMD3, NOB1, NOC2L, NOC4L, NOCT, NOL10, NOL6, NOL9, NOM1, NOMO1, NOP14, NOP2, NOP56, NOP58, NOP9, NOSIP, NOX4, NOXRED1, NPC1, NPRL3, NRF1, NSDHL, NSUN2, NSUN5, NTHL1, NTMT1, NTN4, NUBP1, NUCLEOLIN, NUDCD1, NUDT1, NUDT13, NUDT21, NUDT9, NUP133, NUP160, NUP214, NUP43, NUP54, NUP85, NUP88, NUP98, NUS1, NVL, OAF, ODAD3, OFD1, OGFOD1, OGFOD3, OGT, OLA1, OPLAH, ORC2, ORC4, ORC5, OSBPL9, OSCP1, OSGEP, OTUD5, OXA1L, OXSM, PAF1, PAFAH1B1, PAIP1, PAK1IP1, PAN3, PAQR3, PAQR5, PARD3, PARG, PARP16, PARP2, PARPBP, PASK, PBK, PBRM1, PCID2, PCSK7, PDCD11, PDCD6, PDCD6IP, PDPK1, PDXDC1, PDZD8, PECR, PELO, PES1, PEX13, PEX16, PEX2, PEX26, PEX7, PFAS, PFDN1, PGAM5, PGAP1, PGAP4, PGGT1B, PHF10, PHF12, PHF5A, PHTF2, PI4KA, PIBF1, PIF1, PIGG, PIGN, PIGO, PIGU, PIGZ, PIK3C3, PIK3R4, PIKFYVE, PINX1, PKMYT1, PLAA, PLD6, PLEKHH2, PMFBP1, PMM2, PMPCA, PMS1, PNO1, POC5, POFUT1, POGLUT1, POLA1, POLA2, POLB, POLD2, POLE, POLE2, POLG, POLG2, POLH, POLR1A, POLR1E, POLR1F, POLR2B, POLR2D, POLR2F, POLR3B, POLR3C, POLR3E, POLR3H, POMT1, POP1, POP4, POP5, PORCN, PPAN, PPAT, PPCS, PPID, PPIE, PPIL2, PPIL4, PPIP5K2, PPM1D, PPM1G, PPM1L, PPP1CB, PPP1R36, PPP1R42, PPP2CB, PPP2R3C, PPP4R1, PPP6C, PRDM10, PRDM14, PRDM2, PREB, PRELID1, PRELID3B, PREPL, PRIM1, PRIM2, PRIMPOL, PRKDC, PRMT2, PRMT3, PRMT5, PRP4K, PRPF18, PRPF19, PRPF3, PRPF38A, PSAT1, PSMC2, PSMD11, PSMD13, PSMD6, PSMD8, PSPH, PTAR1, PTCD3, PTDSS1, PTDSS2, PTGR3, PTK7, PTP4A1, PTPA, PTS, PUF60, PUM3, PUS1, PUS3, PWP1, PWP2, PWWP2B, PYM1, QRICH2, QTRT1, R3HCC1L, RAB10, RAB32, RAB33B, RAB6A, RABAC1, RABEPK, RABGEF1, RABIF, RAC1, RACGAP1, RAD1, RAD17, RAD18, RAD50, RAD51, RAD54L, RAD9A, RAE1, RALA, RALGAPA1, RANBP1, RANBP2, RANBP3, RANGAP1, RAP1GDS1, RASA1, RB1, RBBP5, RBM17, RBM19, RBM22, RBM26, RBM28, RBM39, RBM45, RBSN, RCC1, RCC2, RCL1, RECQL4, RECQL5, RERE, REV1, REV3L, RFC1, RFC2, RFC3, RFC4, RFC5, RFWD3, RGS22, RIC8A, RIF1, RIOK1, RIPK4, RNASEH1, RNASEH2A, RNF10, RNF121, RNF139, RNF14, RNF144A, RNF17, RNF216, RNF32, RNF41, RNPC3, ROS1, RPA1, RPA2, RPAP1, RPAP2, RPAP3, RPF1, RPF2, RPGR, RPS6KL1, RPUSD1, RPUSD2, RREB1, RRP12, RRP15, RRP7A, RRP9, RTEL1, RTF1, RTKN, RTTN, RUNDC3B, RWDD1, SAC3D1, SACM1L, SALL3, SAMM50, SAP130, SARAF, SART1, SASS6, SBF1, SBNO1, SBNO2, SCAP, SCFD2, SCO1, SCYL2, SDAD1, SDCCAG8, SDHB, SDR42E1, SEC13, SEC14L1, SEC22B, SEH1L, SEL1L3, SELENOI, SELENON, SELENOT, SENP1, SENP8, SERAC1, SERGEF, SETD4, SETDB1, SF3A1, SF3B2, SF3B3, SF3B4, SFI1, SFSWAP, SGCD, SHPRH, SHQ1, SIK3, SIL1, SIRT3, SIRT7, SKA1, SKP2, SLBP, SLC10A7, SLC17A9, SLC22A15, SLC25A16, SLC25A19, SLC25A20, SLC25A29, SLC25A3, SLC25A32, SLC25A35, SLC25A43, SLC25A51, SLC26A11, SLC30A5, SLC30A9, SLC33A1, SLC35A1, SLC35A2, SLC35B1, SLC35B2, SLC35B4, SLC35D4, SLC38A10, SLC38A7, SLC38A9, SLC39A11, SLC39A7, SLC40A1, SLC45A3, SLC5A7, SLC61A1, SLC67A1, SLC75A1, SLC9A8, SLC9D1, SLK, SLU7, SMARCA2, SMARCB1, SMARCC2, SMC2, SMC3, SMC5, SMC6, SMCHD1, SMG1, SMG6, SMG8, SMG9, SMNDC1, SMPD2, SMPD4, SNRNP200, SNRNP25, SNRNP40, SNRNP70, SNRPD1, SNRPE, SNU13, SNW1, SNX12, SNX13, SNX17, SNX29, SNX5, SNX8, SPAG17, SPAG7, SPAG8, SPEF2, SPG11, SPIDR, SPMAP2L, SPOUT1, SPPL3, SPTLC1, SRBD1, SRC, SRD5A1, SREK1, SRM, SRP68, SRPRB, SRRM2, SRRT, SRSF1, SRSF4, SSB, SSU72, ST6GALNAC2, ST6GALNAC5, STK3, STK36, STK40, STPG3, STUB1, STX6, STX8, STXBP4, STYXL1, SUFU, SUGCT, SUMF2, SUPT7L, SUPV3L1, SUZ12, SWI5, SYCP1, SYF2, SYT7, SYVN1, TACC3, TADA1, TADA2B, TADA3, TAF1, TAF11, TAF12, TAF13, TAF6, TAMM41, TANGO6, TARBP1, TARDBP, TASP1, TBC1D16, TBC1D19, TBC1D20, TBC1D23, TBC1D25, TBC1D31, TBC1D7, TBCD, TBL2, TBL3, TCAIM, TCF25, TCHP, TDRD1, TDRD3, TDRKH, TECPR1, TELO2, TEP1, TERB1, TEX10, TEX9, TFB1M, TFG, THADA, THNSL1, THOC1, THUMPD1, TIMM22, TIMM29, TIMM44, TIMM50, TIMM8B, TK2, TLK1, TM6SF1, TM9SF1, TMA16, TMEM115, TMEM128, TMEM129, TMEM130, TMEM145, TMEM161B, TMEM164, TMEM168, TMEM177, TMEM18, TMEM209, TMEM237, TMEM259, TMEM33, TMEM53, TMEM62, TMEM65, TMEM67, TMEM94, TMF1, TNK2, TNKS2, TNNI3K, TNPO1, TNPO3, TOE1, TOMM22, TONSL, TOP1, TOPBP1, TOR1AIP2, TPR, TPX2, TRAIP, TRAP1, TRAPPC10, TRAPPC12, TRAPPC2L, TRAPPC8, TRIM37, TRIM45, TRIP11, TRIP12, TRIP13, TRIT1, TRMT1, TRMT10A, TRMT10C, TRMT11, TRMT44, TRMT5, TRPC4AP, TRPM3, TRRAP, TSC1, TSG101, TSR2, TSR3, TTC1, TTC12, TTC17, TTC21B, TTC27, TTC32, TTC5, TTC6, TTC8, TTI1, TTLL10, TTLL11, TTLL2, TTLL4, TTLL6, TTLL7, TUBE1, TUBGCP5, TUBGCP6, TULP4, TWNK, TXNL4A, TYMS, TYW1, U2AF2, UBA5, UBAC2, UBE2J1, UBE2S, UBE3A, UBE3C, UBE4A, UBE4B, UBFD1, UBIAD1, UBLCP1, UBR5, UBTD2, UBXN11, UBXN7, UCK2, UCP1, UFL1, UGCG, UGDH, UHMK1, UHRF1, ULK4, UMPS, UNC119, UNG, UPF1, UPF2, UPRT, UQCRC2, URB2, UROD, USH2A, USO1, USP10, USP14, USP19, USP24, USP3, USP39, USP47, USP48, UST, UTP15, UTP18, UTP20, UTP23, UTP4, UXS1, VAC14, VBP1, VEPH1, VPS13B, VPS13D, VPS18, VPS35, VPS37A, VPS50, VPS51, VPS54, VRK1, VWA3B, VWA8, WAPL, WARS1, WASHC3, WASHC4, WDFY3, WDR12, WDR18, WDR19, WDR24, WDR26, WDR3, WDR38, WDR4, WDR44, WDR46, WDR47, WDR48, WDR54, WDR6, WDR75, WDR76, WDR77, WDR81, WDR82, WDR83, WHRN, WRAP53, WRNIP1, WTAP, XPC, XPNPEP3, XPO1, XPOT, XPR1, XRCC3, XRCC5, XRN2, XXYLT1, XYLB, YARS2, YIPF3, YIPF6, YRDC, YTHDC2, ZC3H15, ZDHHC16, ZDHHC21, ZDHHC23, ZDHHC24, ZDHHC6, ZER1, ZFYVE26, ZFYVE28, ZFYVE9, ZGRF1, ZMYND11, ZMYND12, ZNHIT2, ZPR1, ZRANB1, ZRANB2, ZSWIM2, ZSWIM8, ZW10, ZWILCH, ZZEF1

Column: Table3.XLSX-Sheet1-Unnamed_18
Caption: Click here for additional data file
Genes (1311): AAAS, AAGAB, AAMP, AAR2, AASDH, AATF, ABCB7, ABCC10, ABCE1, ABCF1, ABCF3, ABHD11, ABHD16A, ABHD17B, ABRAXAS2, ABT1, ACADSB, ACOT12, ACP6, ACTL6A, ACTR5, ACTR6, ADAT1, ADCK1, ADCK5, ADGRV1, ADSL, AGBL5, AGPAT2, AGPAT5, AGTPBP1, AHCTF1, AHI1, AIMP2, AIP, AK1, AKAP10, AKAP17A, AKTIP, ALAD, ALDH18A1, ALG10, ALG3, ALG5, ALG8, AMMECR1, ANAPC1, ANAPC10, ANAPC4, ANAPC7, ANGEL2, ANKLE2, ANKRD54, ANKS6, ANLN, AP1M1, APEX1, APPBP2, APRT, ARB2A, AREL1, ARFGAP1, ARFGAP3, ARHGAP11A, ARHGAP18, ARHGAP20, ARHGEF39, ARMC2, ARMC3, ARMC6, ARMH3, ARV1, AS3MT, ASCC2, ASH2L, ASL, ASPM, ASPSCR1, ATAT1, ATF7IP, ATG12, ATG4B, ATM, ATP13A1, ATP23, ATPAF2, ATR, ATXN3, AURKA, B4GALT7, B4GAT1, BAG1, BAG2, BAG6, BARD1, BAZ1A, BAZ1B, BBS2, BBS5, BBS7, BCAS2, BCL3, BCS1L, BFAR, BIN3, BIVM, BLZF1, BMS1, BOP1, BPNT1, BPNT2, BRAP, BRIP1, BTBD9, BTD, BTG1, BUB1B, BUB3, BUD31, BYSL, C1D, C2CD5, CACTIN, CASD1, CASP2, CASP6, CASZ1, CATIP, CCAR1, CCDC112, CCDC13, CCDC148, CCDC157, CCDC174, CCDC191, CCDC40, CCDC47, CCDC77, CCDC97, CCNB2, CCNB3, CCNF, CCNG2, CCT2, CCT6A, CD2BP2, CDC6, CDC7, CDK1, CDK10, CDK20, CDK9, CDT1, CENPI, CENPN, CENPO, CEP120, CEP128, CEP131, CEP135, CEP152, CEP162, CEP57L1, CEP76, CEP83, CEP89, CEP97, CERS1, CETN2, CETN3, CFAP144, CFAP161, CFAP206, CFAP251, CFAP300, CFAP43, CFAP45, CFAP52, CFAP99, CHAF1B, CHD8, CHEK1, CHEK2, CHMP7, CHORDC1, CHST14, CIAO3, CIBAR1, CIP2A, CLASRP, CLCN7, CLNS1A, CLP1, CLXN, CMSS1, CMTR2, CNOT1, CNOT10, CNOT7, CNTLN, COA7, COA8, COASY, COG1, COG2, COG4, COG8, COPB1, COPS6, COQ5, COX10, COX18, CPS1, CPSF2, CPSF3, CRB1, CRNKL1, CROT, CRPPA, CRYL1, CRYZ, CSDE1, CSK, CSNK1A1, CSNK2A1, CSTF2, CTR9, CTU2, CUEDC2, CWC15, CWF19L1, CWF19L2, DAW1, DAXX, DCAF12, DCAF17, DCAF7, DCAKD, DCLRE1C, DCP1A, DCP2, DCPS, DCTD, DCTN2, DDB1, DDB2, DDI2, DDX10, DDX20, DDX21, DDX24, DDX28, DDX31, DDX43, DDX46, DDX5, DDX52, DDX54, DDX55, DDX56, DERA, DGCR8, DHDDS, DHODH, DHPS, DHX30, DHX33, DHX37, DIMT1, DIS3, DLST, DMAP1, DNA2, DNAAF10, DNAAF4, DNAAF5, DNAI7, DNAJC1, DNAJC10, DNAJC2, DNAJC25, DNAJC27, DNAJC7, DNAJC8, DNAJC9, DNMT1, DNPH1, DNTTIP2, DOLPP1, DPCD, DPH2, DPH5, DPP3, DPP9, DRG2, DROSHA, DSTYK, DTL, DTYMK, DUS2, DUS3L, DUT, DYRK1B, E2F4, EAPP, EBNA1BP2, ECH1, ECT2, EDC4, EDEM1, EEA1, EEF1E1, EEPD1, EFCAB7, EFHC1, EFHC2, EFTUD2, EI24, EIF2AK1, EIF2B3, EIF2B4, EIF2S2, EIF3C, EIF3G, EIF3I, EIF3K, EIF3M, EIF4E2, ELAC1, ELAC2, ELOB, ELP3, ELP4, EMC10, EMC2, EMC4, EMC8, ENGASE, ENO4, EPB41L5, EPHX4, EPN2, EPRS1, EPS8L2, ERAL1, ERCC6L, ERCC6L2, ERCC8, ERI1, ERLEC1, ERP44, ESF1, ESS2, EXD3, EXO1, EXOC5, EXOSC1, EXOSC10, EXOSC2, EXOSC3, EXT2, EXTL3, FAABTP, FAF1, FAM114A2, FAM185A, FAM20B, FAM91A1, FANCI, FASTKD1, FASTKD4, FASTKD5, FBXL7, FBXO16, FBXO28, FBXO38, FBXO9, FBXW2, FDPS, FEM1C, FES, FGFR1OP2, FH, FICD, FKBP6, FLII, FNIP1, FNTB, FOCAD, FOXN4, FOXRED2, FPGT, FZR1, GAK, GALE, GALNT7, GALT, GAPVD1, GBA2, GBF1, GCNA, GEMIN2, GEMIN5, GET3, GET4, GFER, GFM1, GFM2, GFUS, GINS1, GINS2, GINS4, GLOD4, GLRX3, GLYCTK, GLYR1, GM2A, GMDS, GMPS, GNL1, GNL2, GNPTAB, GNPTG, GOLGA1, GOLGA2, GOLGA3, GOLPH3, GORASP2, GPAA1, GPATCH1, GPATCH3, GPCPD1, GPN2, GPR180, GPS1, GPS2, GPX7, GRIPAP1, GRWD1, GSAP, GTF2A1L, GTF2B, GTF2E2, GTF2F1, GTF2H4, GTF3C1, GTPBP4, GYS1, HACL2, HADHB, HAGH, HAUS1, HAUS3, HAUS7, HBS1L, HDAC6, HDAC8, HEATR1, HEATR3, HEATR5B, HEATR6, HELLS, HELQ, HENMT1, HERC2, HFM1, HGS, HIRA, HLCS, HLTF, HM13, HMG20A, HORMAD1, HPDL, HPS3, HPS5, HSPBAP1, HSPD1, HTT, HUWE1, HYI, IARS1, ICMT, IDUA, IFT27, IFT52, IFT57, IFT74, IFT80, IFT88, ILF2, IMMP1L, IMP4, ING1, ING3, INPP1, INPP5E, INPP5F, INSC, INTS1, INTS10, INTS4, INTS7, INTS8, INTU, IPPK, IQCB1, IQUB, IRAK1BP1, ISY1, ITFG2, JMJD6, JOSD1, KANSL2, KARS1, KAT14, KAT2A, KAT8, KATNAL2, KDM1B, KIF11, KIF14, KIF15, KIF18A, KIF20A, KIF22, KIF6, KIN, KLF13, KLF17, KLHL28, KLHL4, KNTC1, KPNA6, KRR1, KYNU, LARGE2, LARP7, LARS2, LCMT1, LDAH, LEFTY1, LENG8, LIG4, LIN37, LIN54, LIN9, LIPT1, LNPK, LPCAT3, LRPPRC, LRRC45, LRRC57, LRRC9, LRRCC1, LRRK2, LSM6, LTK, LTV1, LYST, MAD1L1, MAD2L1, MADD, MAEA, MAK16, MANF, MAP2K6, MAP3K4, MAPDA, MAPK15, MAPK7, MAPKAP1, MARF1, MARS2, MBD2, MBIP, MBTPS1, MBTPS2, MCAT, MCM3AP, MCM5, MCM7, MCMBP, MCRS1, MDH1B, MECR, MED14, MED17, MED18, MED21, MED8, MEPCE, METAP1, METAP1D, METTL13, METTL14, METTL15, METTL3, METTL5, METTL6, METTL9, MFAP1, MFSD1, MGAT2, MGLL, MIIP, MINDY2, MINDY3, MKRN1, MKS1, MLH1, MMAA, MMS19, MND1, MNS1, MOCS1, MOCS2, MPHOSPH10, MPND, MPPE1, MRGBP, MRPL13, MRPL14, MRPL15, MRPL17, MRPL19, MRPL2, MRPL24, MRPL4, MRPL45, MRPL47, MRPL49, MRPL54, MRPS10, MRPS16, MRPS22, MRPS27, MRPS28, MRPS9, MRTO4, MSTO1, MTIF2, MTO1, MTPAP, MTRR, MTTP, MUS81, MYBBP1A, MYG1, MYO19, MYO3B, NAA10, NAA15, NAA25, NAE1, NAGS, NANP, NAPRT, NARS2, NAT10, NBAS, NCAPD2, NCAPD3, NCAPG, NCAPH, NCAPH2, NCBP1, NCBP2, NCKAP1, NCKIPSD, NCOA5, NCSTN, NDC80, NDOR1, NDUFAF6, NEK1, NEK2, NEK7, NEK9, NELFB, NELFCD, NEMP1, NEURL2, NF1, NFKBIL1, NFRKB, NGLY1, NHP2, NICN1, NINL, NISCH, NKIRAS2, NLE1, NMD3, NME8, NOB1, NOC2L, NOC4L, NOL10, NOL6, NOL9, NOM1, NOP14, NOP53, NOP56, NOP58, NOSIP, NPC1, NPHP3, NPRL3, NRF1, NSDHL, NSUN2, NSUN4, NSUN5, NTHL1, NTMT1, NUBP1, NUDCD1, NUDT1, NUDT13, NUDT21, NUDT9, NUP133, NUP160, NUP188, NUP210, NUP43, NUP54, NUP85, NUP88, NUP98, NUS1, NVL, ODR4, OFD1, OGFOD1, OLA1, OPLAH, ORC2, ORC4, ORC5, OSBPL9, OSGEP, OTUD7B, OVOL1, OXA1L, OXSM, PAF1, PAIP1, PAK1IP1, PAK4, PAN3, PAPOLG, PARP16, PARP2, PARPBP, PASK, PBK, PCID2, PCNX1, PCSK7, PDCD11, PDCD6, PDCD6IP, PDCL3, PDXDC1, PDZD8, PECR, PELO, PEX13, PEX16, PEX2, PEX7, PFAS, PFDN1, PGAM5, PGAP1, PGAP4, PGGT1B, PHF10, PHF5A, PIBF1, PIGN, PIGO, PIGU, PIK3C3, PIK3R4, PIKFYVE, PIN1, PINX1, PKMYT1, PLA2G7, PLAA, PLD6, PMM2, PMPCA, PMS1, PMS2, PNO1, POC1A, POC5, POFUT1, POFUT4, POGLUT1, POLA1, POLA2, POLB, POLD2, POLE, POLE2, POLG, POLG2, POLH, POLR1A, POLR1E, POLR1F, POLR2B, POLR2D, POLR2F, POLR3B, POLR3C, POLR3E, POLR3H, POMT1, POP1, POP4, POP5, POT1, PPAN, PPAT, PPCS, PPEF1, PPID, PPIH, PPIL2, PPIL4, PPM1G, PPP1R14B, PPP1R42, PPP1R7, PPP2CB, PPP2R3C, PRDM10, PRDM14, PREB, PREPL, PRIM1, PRIM2, PRKDC, PRMT2, PRMT3, PRMT5, PRPF18, PRPF19, PRPF3, PRPF38A, PSAT1, PSMB3, PSMC2, PSMD1, PSMD13, PSMD6, PSMD8, PSPH, PTAR1, PTCD3, PTDSS2, PTGR3, PTP4A1, PTPA, PTS, PUM3, PUS1, PUS3, PWP1, PWP2, PWWP2B, PYM1, QTRT1, R3HCC1L, RAB10, RAB6A, RABAC1, RABEPK, RABIF, RAD1, RAD17, RAD18, RAD50, RAD51, RAD54L, RAD9A, RAE1, RALGAPA1, RANBP1, RANBP10, RANBP3, RARS2, RB1, RBBP4, RBBP5, RBM12B, RBM17, RBM19, RBM22, RBM26, RBM28, RBM45, RBSN, RCC1, RCC2, RCL1, RECQL4, RECQL5, RELCH, REV1, REXO1, REXO5, RFC1, RFC2, RFC3, RFC4, RFC5, RFWD3, RIOK1, RMC1, RNASEH1, RNASEH2A, RNF10, RNF139, RNF17, RNF216, RNF32, RNPC3, ROPN1L, RPA2, RPAP1, RPAP2, RPAP3, RPF1, RPF2, RPGRIP1L, RPS6KL1, RPUSD1, RPUSD2, RPUSD4, RRAGA, RRP12, RRP15, RRP7A, RRP9, RTF1, RTF2, RTRAF, RTTN, RUNDC3B, RWDD1, SART1, SASS6, SBF2, SCAP, SCFD2, SCLY, SCO1, SDCCAG8, SDR42E1, SEC13, SEH1L, SELENOI, SELENON, SENP8, SERAC1, SERGEF, SETD4, SF3A1, SF3B2, SF3B3, SF3B4, SFSWAP, SGCD, SHPRH, SHQ1, SIK3, SIL1, SIRT3, SIRT7, SKA1, SKP2, SLC10A7, SLC15A4, SLC22A15, SLC25A16, SLC25A19, SLC25A29, SLC25A35, SLC25A43, SLC26A11, SLC30A5, SLC30A9, SLC33A1, SLC35A1, SLC35A2, SLC35B1, SLC35B2, SLC35B4, SLC36A1, SLC38A10, SLC38A7, SLC38A9, SLC39A7, SLC40A1, SLC61A1, SLC67A1, SLC75A1, SLC7A4, SLC9A8, SLC9D1, SLU7, SMC2, SMC3, SMC5, SMCHD1, SMG1, SMG6, SMG8, SMG9, SMNDC1, SMPD4, SNRNP200, SNRNP25, SNRNP40, SNRNP70, SNRPD1, SNRPD2, SNRPE, SNW1, SNX12, SNX13, SNX17, SNX29, SPAG7, SPAG8, SPDYA, SPEF2, SPIDR, SPOUT1, SPPL3, SPTLC1, SRD5A1, SRM, SRP68, SRPRB, SRRT, SRSF11, SSB, SSU72, ST6GALNAC2, ST6GALNAC3, STK36, STK40, STUB1, STX6, STX8, SUFU, SUGCT, SUMF2, SUPT7L, SUPV3L1, SWI5, SYCP1, SYF2, SYNJ1, SYS1, SYVN1, TADA1, TADA2B, TAF10, TAF11, TAF12, TAF13, TAF6, TAF9, TAMM41, TANGO6, TARS1, TASP1, TBC1D16, TBC1D19, TBC1D23, TBC1D25, TBC1D31, TBC1D7, TBCD, TBL2, TBL3, TCAIM, TCF25, TCHP, TCTN2, TDRD1, TDRD12, TDRD3, TDRKH, TELO2, TERB1, TEX10, TEX9, TFB1M, TFB2M, TFG, THADA, THNSL1, THOC1, THOC2, THUMPD1, TIMCC, TIMM22, TIMM29, TIMM44, TIMM50, TIMM8B, TK2, TLK2, TLR7, TM9SF1, TMA16, TMEM115, TMEM129, TMEM130, TMEM145, TMEM161B, TMEM164, TMEM177, TMEM18, TMEM209, TMEM223, TMEM259, TMEM33, TMEM53, TMEM62, TMEM67, TMF1, TMX1, TNNI3K, TNPO3, TOE1, TOGARAM1, TOMM70, TONSL, TOPBP1, TPX2, TRAIP, TRAP1, TRAPPC10, TRAPPC12, TRAPPC2L, TRAPPC8, TRIM37, TRIM45, TRIP11, TRIP12, TRIP13, TRIT1, TRMT1, TRMT10A, TRMT10C, TRMT11, TRMT44, TRMT5, TRRAP, TSR2, TSR3, TTC1, TTC17, TTC21B, TTC27, TTC32, TTC5, TTC8, TTI1, TTLL1, TTLL11, TTLL4, TTLL7, TUBE1, TUBGCP5, TWNK, TXNL4A, TYMS, TYW1, UBA5, UBAC2, UBB, UBE2J1, UBE2S, UBE3A, UBE3C, UBE4A, UBE4B, UBFD1, UBIAD1, UBLCP1, UBR5, UBTD2, UBXN7, UCP1, UFL1, UGCG, UGDH, UHMK1, UHRF1, ULK4, UMPS, UPF1, UPF2, UPRT, URB2, UROD, USO1, USP10, USP14, USP15, USP19, USP24, USP3, USP34, USP38, USP39, USP47, USP48, UST, UTP15, UTP20, UTP23, UTP25, UTP4, UTP6, UXS1, VAC14, VBP1, VEPH1, VIRMA, VPS13B, VPS13D, VPS18, VPS37A, VPS50, VPS51, VPS54, VRK1, VWA8, WARS1, WASHC3, WASHC4, WDFY3, WDR12, WDR18, WDR19, WDR24, WDR35, WDR4, WDR44, WDR46, WDR54, WDR6, WDR74, WDR75, WDR76, WDR77, WDR81, WDR82, WDR83, WRAP53, WRNIP1, WTAP, XPC, XPNPEP3, XPOT, XRCC3, XRCC5, XRN2, XXYLT1, XYLB, YARS2, YIF1A, YIPF3, YIPF6, YJU2, YTHDC2, ZC3H15, ZDHHC21, ZDHHC24, ZDHHC6, ZER1, ZFYVE26, ZFYVE28, ZMYND11, ZMYND12, ZNF341, ZNF407, ZNF598, ZNF622, ZNHIT2, ZNRD2, ZPR1, ZRANB2, ZSWIM8, ZW10, ZWILCH, ZZEF1
